Paper: PMC5574655
Gene lists read by software from the paper's tables and supplementary files (Rummagene). Names were converted to human gene symbols, whatever the organism studied; row order is not kept.

Column: can-11-757.nxml--Gene_mutation_ID
Genes (5): EGFR, IDH2, KRAS, NRAS, PIK3CA
